Paper: PMC6504090
Source: Rummagene, which extracts columns of genes from supplementary tables. Genes are given as human symbols even where the study used another organism, and not in the table's order.

Column: pone.0207463.s003.docx-0-SSR_based_cluster; pone.0207463.s001.docx-0-Marker_based_groups
Caption: 3 and 2 representaive lines were identified from these large and small groups, respectively (**S3 Table**)  Distribution of 147 pearl millet hybrid parents in different groups based on SSR genotyping, size of groups and number and name of identified representative parents.(DOCX)  Click here for additional data file
Genes (6): BAG6 C6orf47 CLIC1 GPANK1 MSH5 PRB3
